Gene lists read by software from the paper's tables and supplementary files (Rummagene). Names were converted to human gene symbols, whatever the organism studied; row order is not kept.

Genes (29): CXCL13, CD40, TNFSF14, CCL3, IL7, TGFB1, TEK, FASLG, ANGPT1, CCL4, PDCD1, CCL17, TNFSF12, ICOSLG, CSF1, IL6, HGF, CD244, EGF, IL15, VEGFA, CD40LG, CD274, LAG3, CCL13, CCL7, NOS3, IL10, CCL23
Column: jitc-13-3.nxml-Table_2-Protein

Genes (27): GPNMB, TREM2, SPP1, CD81, PPARG, SLC40A1, SIGLEC1, CD86, CCL3, IFITM2, FCGR3A, CD163, CCL4, APOE, CD63, C1QA, ID3, RUNX2, CD14, MITF, MARCO, C1QB, FCGR1A, CEBPG, MAF, CTSS, NFKBIA
Column: jitc-13-3-s003.xlsx-Sheet1-TAM_associated_Azizi_E_et_al_2018

Genes (111): RASSF4, IFI16, FCGR3A, IL18, CTSC, FCER1G, CD33, ALOX5AP, WIPF1, LYZ, SELPLG, NPC2, FCGR1A, ARRB2, CCL2, RUBCNL, LCP2, NCKAP1L, C1orf54, HLA-DRB1, CSF1R, SLC7A7, B2M, SAMSN1, CTSL, LCP1, SAMHD1, SYK, GNPTAB, PLEK, TNFAIP3, IL7R, FCGR2B, RUNX3, EVI2A, CD53, SP140, APOC1, CASP1, CD163, APOE, PLCG2, MPP1, DAPK1, BTK, DOCK2, FMNL1, HCK, IRAG2, PIK3CG, VSIG4, CYTIP, CD8A, FPR3, SELL, FGL2, SLC1A3, TLR2, LHFPL2, GIMAP4, CPVL, MNDA, IFI30, FGR, RASSF2, ADCY7, CCL5, IL10RA, SH2B3, CCRL2, MSN, OSBPL3, FYB1, LAIR1, CORO1A, EVI2B, ARHGAP45, TBXAS1, HLA-DMA, AMPD3, CD52, CELF2, CYBB, LAPTM5, ARHGAP15, NPL, CTSS, ADA2, TNFRSF1B, LILRB4, C3AR1, NCF2, TNFSF13B, CD86, MERTK, CXCR4, FLI1, FNBP1, CD84, GPNMB, LY86, PTPRC, HCLS1, CD48, IKZF1, MYO1F, LYN, LST1, FCGR2A, RNASE6, ITGB2
Column: jitc-13-3-s003.xlsx-Sheet1-CSF1_response_Beck_at_al_2009

Genes (37): EGR2, CTSC, MSR1, CCL23, CCL13, P2RY13, HEXB, LIPA, GAS7, SELENOP, CD302, IGF1, TGFBR2, CD36, CLEC7A, MRC1, MS4A6A, HS3ST1, P2RY14, HS3ST2, CCL18, FN1, TGFB1, MAF, LPAR6, ADK, CHN2, HRH1, SLCO2B1, CA2, TLR5, HNMT, CERK, SLC38A6, FGL2, LTA4H, ALOX15
Column: jitc-13-3-s003.xlsx-Sheet1-M2-like_gene_Cassetta_L_et_al_2019

Genes (6): IL6, CXCL3, PTGS2, CXCL8, CXCL2, CXCL1
Column: jitc-13-3-s003.xlsx-Sheet1-Myeloid_inflammation_McDermott_et_al_2018

Genes (43): S100A6, VIM, SPNS1, EMILIN2, DENND6B, SNAI1, LGALS1, FUOM, FES, NCF2, BLVRA, MARVELD1, ARL8B, ANXA2, TIMP4, LATS2, GABBR1, CPNE8, HK3, CATSPER1, GRINA, MMGT1, SNX10, ASAP1, AP1S2, CLEC5A, SHB, DAPK1, SIGLEC7, TRPS1, TSPAN4, FNDC3B, GRN, KCNN4, SPINT1, S100A10, COMT, SPG21, MXD1, MACROH2A1, ACTN1, CLEC11A, ATP6V0D1
Column: jitc-13-3-s003.xlsx-Sheet1-CD73hi_TAM_Goswami_et_al_2020

Genes (37): HCST, GPR183, MSN, MYO1G, LAT2, CD86, CD300LB, AOAH, SRGN, SASH3, AREG, CYTIP, NLRP3, VENTX, SLA, BPI, BTK, TLR2, IL10RA, CPNE8, WDFY4, WAS, DOCK2, PRAM1, DENND1C, TLR6, RASGRP4, JAML, HBEGF, MPEG1, LST1, CELF2, DOK2, ADCY7, STX11, ACAP1, TMCC3
Column: jitc-13-3-s003.xlsx-Sheet1-Pro-tumorigenic_inflammation_Wang_et_al_2021

Paper: PMC11877152
